Paper: PMC5927542
Gene lists read by software from the paper's tables and supplementary files (Rummagene). Names were converted to human gene symbols, whatever the organism studied; row order is not kept.

Column: koni-07-05-1423173.nxml--CD3
Caption: key gene members of the different immune and immunosuppressive subset panels are shown in **Table 2**  Key gene members in the different immune and immunosuppressive subset panels in the transcriptome analysisPDL1CTLA4LAG3HAVCR2PDCD1PDCDILG2
Genes (9): CD247 CD3D CD3E CD3G CD5 CD6 ITK LCK TNFSF11

Column: koni-07-05-1423173.nxml--CD4
Genes (11): ACKR2 CD3D CD3E CD3G CD4 CD5 CD8B CLEC4A FLT3 KLRC1 KLRK1

Column: koni-07-05-1423173.nxml--CD8
Genes (8): BLK CD3D CD3E CD3G CD5 CD6 CD8A MARCO

Column: koni-07-05-1423173.nxml--B
Genes (8): BLNK CD19 CD22 CD79A CD80 CD86 CR2 FCER2

Column: koni-07-05-1423173.nxml--DC
Genes (7): CCL17 CCL22 CD207 CD209 CD36 CD68 NCR1

Column: koni-07-05-1423173.nxml--NK
Genes (7): BTLA KIR3DL1 KIR3DL2 KIR3DL3 KLRC1 KLRC2 KLRK1

Column: koni-07-05-1423173.nxml--Check-points
Genes (5): CD274 CTLA4 HAVCR2 LAG3 PDCD1
